Paper: PMC13792963
Gene lists read by software from the paper's tables and supplementary files (Rummagene). Names were converted to human gene symbols, whatever the organism studied; row order is not kept.

Column: v1.xml-Table_5-Group_1
Genes (8): FN1, BDNF, NEUROG1, PXDN, FOXG1, INS, ERBB2, LHX2

Column: v1.xml-Table_5-Unnamed_3
Genes (20): ANK1, EGFR, GATA4, NKX2-2, BMP7, CADM1, SOX17, FGF4, INS, PTPRD, NTN1, PAX3, MYOD1, WNT3A, CACNA1G, SOX1, FN1, FOXG1, FLT1, SLIT1

Column: v1.xml-Table_6-Genes
Genes (32): VAX2, CACNA1I, EMX2, ELMO1, ALX4, HOXA9, PSD, ACTA1, C11orf21, FOXI3, PHOX2A, B3GALNT1, FOXG1, IGFBP3, SPATA13, VAX1, ANOS1, L3MBTL1, HTR1B, TRHDE, PEG10, POU3F3, RGS6, RGMA, INSM1, PCDHB7, SIM2, WNT3A, ZIC4, CACNA1G, LRP2, TNFRSF8

Column: v1.xml-Table_7-Genes
Genes (28): NKAIN4, CALCA, PCDHGC4, CDH22, TBX18, NTNG1, PLSCR2, TOX2, CA8, SACK1A, PAX3, SMO, TMEM200B, DMRTA2, SKOR1, PCDHGA3, HS3ST2, GRAMD1B, SOX1, FN1, DCC, NOTO, CTNND2, PRR18, ACOT12, ALKAL2, PDE4B, KCNMA1

Column: v1.xml-Table_9-Gene
Genes (12): PLSCR2, TOX2, RGMA, PDE4B, SMO, IGFBP3, HS3ST2, HOXA9, B3GALNT1, PEG10, WNT3A, FN1
